Paper: PMC4822317
Gene lists read by software from the paper's tables and supplementary files (Rummagene). Names were converted to human gene symbols, whatever the organism studied; row order is not kept.

Column: 12964_2016_Article_132.nxml--Protein
Caption: compared with the total human proteome. Approximately 20 % of the identified mammalian RBPs (~**1**)  Examples of RNA binding proteins where a disordered, non-classical region is involved in direct RNA binding. Additional details for each protein are presented in Additional file 1: Figure S1. Disorder prediction was calculated using IUPred [172]IDSRSF1U2AF2NKAPNucleo-capsid proteinALYREFAvenCaprin-1DDX4EWSFMRPFUShnRNP UICP27LAF1NXF1Nucle-olinRBMXFoamy virus GagTERF2XTUT7TatRevCoat proteinPAPD5SDAD1HMGA1Tip5PTOV1GPBP1SRSF2Tra2-β1hnRNPA1LUZP4ORF57APCCTCFDf31Ezh2NrepGemin5Nup153SCML2KDM4D-
Genes (23): ALYREF, APC, CTCF, DDX4, EWSR1, FMR1, FUS, GPBP1, HMGA1, ID1, KDM4D, LUZP4, NKAP, NXF1, PTOV1, RBMX, SCML2, SDAD1, SRSF1, SRSF2, TENT4B, TERF2, U2AF2
